Paper: PMC12447786
Gene lists read by software from the paper's tables and supplementary files (Rummagene). Names were converted to human gene symbols, whatever the organism studied; row order is not kept.

Column: NIHMS2106526-supplement-1.pdf-2-Unnamed_0
Genes (10): FAU, RACK1, RPL41, RPS15A, RPS16, RPS18, RPS20, RPS24, RPS26, RPS28

Column: NIHMS2106526-supplement-1.pdf-2-Alternative_Name
Genes (31): FAU, RACK1, RPS10, RPS11, RPS12, RPS13, RPS14, RPS15, RPS15A, RPS16, RPS17, RPS18, RPS19, RPS2, RPS20, RPS21, RPS23, RPS24, RPS25, RPS26, RPS27, RPS27A, RPS28, RPS29, RPS3, RPS3A, RPS5, RPS6, RPS7, RPS8, RPS9
